Paper: PMC8488559
Gene lists read by software from the paper's tables and supplementary files (Rummagene). Names were converted to human gene symbols, whatever the organism studied; row order is not kept.

Column: CPR-54-e13114-s002.doc-0-Gene
Caption: are provided in the Supporting information. All gene primer sequences are shown in Table **S1**  Table S1‐S2  Click here for additional data file
Genes (11): ALDOA, THBS2, GAPDH, CKAP4, LDHA, PRKG1, COL12A1, COL1A1, SFTPD, THBS1, MYH9
